Source: Rummagene, which extracts columns of genes from supplementary tables. Genes are given as human symbols even where the study used another organism, and not in the table's order.

Genes (8): GAPDH, FGFR4, ABCG5, IL10, ABCB11, SLC10A2, IL6, ABCG8
Column: 13020_2025_1116_MOESM1_ESM.docx-0-Gene_name

Paper: PMC12103746
